Paper: PMC9636229
Source: Rummagene, which extracts columns of genes from supplementary tables. Genes are given as human symbols even where the study used another organism, and not in the table's order.

Column: 41467_2022_Article_34208.nxml--Gene
Caption: Overall survival was associated with MGMT status (Supplementary Fig. **4**)  Proteins associated with survival after Cox model P < 0.01IP_652563*FXR1RPS20ANXA6ALCAM*RPL11CALM3HMGA1S100BIGHMEIF3CCPNE6TUBA1ARPS14*GPHNANXA11*PPP1R12A*AP1G1MTDHWIBGACIN1LASP1THRAP3CDC42PDCD6PMLIGHV3_20CDC5L
Genes (6): PABPC1, ARHGEF7, GLUD1, PHGDH, GDI2, KPNA3

Column: 41467_2022_Article_34208.nxml--Parameter
Genes (21): HMGA1, PDCD6, CALM3, CDC5L, LASP1, S100B, CPNE6, TUBA1A, ANXA6, FXR1, PYM1, GPHN, RPL11, MTDH, RPS20, CDC42, EIF3C, ACIN1, PML, AP1G1, THRAP3

Column: 41467_2022_34208_MOESM6_ESM.xlsx-Fig5A-Source_data_for_Figure_5A
Genes (9): ANXA6, MAOB, HSPD1, ANXA11, RPS14, CFH, PPP1R12A, ALCAM, LASP1

Column: 41467_2022_34208_MOESM4_ESM.xlsx-Supp_data_2-Unnamed_2; 41467_2022_34208_MOESM4_ESM.xlsx-Supp_data_3-Unnamed_3
Caption: according to the molecular regions identified by spatial segmentation of MALDI-MSI data (Supplementary Data **1**)  Supplementary Data 1-5
Genes (463): SH3GLB2, PFKP, HSPA2, MAP1B, ATP6V1H, SLC1A3, MAP2K1, GAP43, ACTR1A, TRIM3, IDH3A, CYRIA, TPPP, SNX4, YARS1, TPD52, FLOT1, ACOT7, AP2S1, AHNAK2, ALDH5A1, ACAA2, TPM1, ATP5PF, CTNND2, PLP1, APPL1, HPRT1, SEPTIN8, PITPNA, YKT6, COPS2, TOM1L2, BAG3, UQCRB, MAP2K4, VPS45, PRPS2, AFG3L2, HGS, RAP1GDS1, MTCL3, HK1, SNCB, ATP2B2, DBN1, TOM1, NDUFA2, CYB5R1, CRMP1, CAMK2B, NAPB, STX1B, GJA1, KIF21A, ATP6V1E1, SEPTIN9, CTNNA2, MYO5A, ATIC, GNA13, DTNA, FKBP4, CKB, CFL2, ETFA, PHGDH, STX7, PHB2, GNAO1, HADHA, PDHB, TOMM70, TUBA4A, HSPA12A, CRIP2, PXDN, PDXP, DNAJC6, CFL1, GNAS, MBP, PSAT1, UCHL1, SYN1, YWHAH, DCTN4, FABP3, GNG2, ATP1A2, PRKAR2A, NPEPPS, AAK1, SYT1, TLN2, SIRT2, PRDX5, SH3GL3, ATP5F1A, LANCL1, ELOC, HEPACAM, MARCKS, PDCD5, ARL3, NDUFS3, CTNNB1, CYRIB, SNCA, SEPTIN4, SBF1, MINK1, CAB39, TUBB4B, CACNA2D1, ABLIM1, CMAS, YWHAB, QDPR, DNM1L, STXBP1, PMVK, GNAZ, NDUFB8, SRCIN1, HSPA4, NDUFA12, ACAT2, RAP1GAP, EPS15L1, EZR, MAP2, PYGB, RTN4, ACO2, CADPS, ALDH7A1, SLC25A4, SACM1L, PAK1, COASY, PC, NDRG3, IDH3B, G3BP2, SEPTIN3, KIF1A, ECHS1, SCRN1, ADD2, ABI1, CASKIN1, NCAM2, STRN, CAMK2A, COX5B, NDUFS5, PPP3CA, CNDP2, ARHGEF7, CUL2, FLOT2, PRKCA, PRKCE, TUBA1B, PPP3CB, ARPP19, CADM3, HSPH1, DNM3, CYC1, GNAI1, MYO6, PEBP1, ATP5ME, FARSA, DCTN1, AQP4, ALDH4A1, ABR, CAMK2G, GNB1, CPLX1, FSCN1, TBCB, DPYSL2, SEPTIN10, MAP1S, PEA15, AK5, DYNC1I1, ATP2B4, WASF1, SORBS1, ETFB, EPN1, USP5, WASF3, KIF5B, TUBB4A, NCDN, ANKFY1, SNCG, UBXN6, ATP6V1G2, NDUFV1, CDC42EP4, ATP5PO, SUCLA2, ATP6V1D, STXBP3, HSPA4L, GABARAPL2, NDRG4, TUFM, DMTN, AK4, GOT1, BSN, VPS29, ATP6V1B2, PACSIN1, PIP4K2B, ARPC1A, ATP6V1A, ADD3, GNA11, NFS1, DNAJB2, TUBB2A, PDHA1, SPTAN1, SLC25A3, LRRC47, SNAP25, SLC12A2, NFASC, NAPG, LIMCH1, PMPCB, INA, PPP5C, GNAQ, VDAC3, RTN3, CRAT, ATP5F1C, HMOX2, DPYSL4, DYNC1LI2, AKAP12, SNAP91, RAPGEF2, TUBB, DLD, DPYSL5, MAPRE3, ATP1B1, GOT2, MAP1A, DCLK2, CDH2, PPP2R2A, GPX3, ALDH2, GPRIN1, SIRPA, TJP1, NDUFB4, HADH, NHERF1, OGT, MPP2, GNL1, NPTX1, ANK2, MAP1LC3A, DNM2, NEFH, PPT1, MADD, CEND1, BAIAP2, TMOD2, OGDH, SYN2, THY1, DCTN2, NEFL, SYNJ1, ALDH6A1, CLASP2, GDI1, GIT1, RAB4B, ATP1A3, ACAT1, CDK5, IDH3G, UBE2O, GAS7, DDAH1, PLCD1, CNTNAP1, MAPT, EPB41L2, KIF2A, BIN1, PHB1, DLG1, TUBB3, PALM, ANXA11, GNAI2, PPP2R5D, OXR1, MAP6, AMPH, CCDC6, SEPTIN6, ALDOC, NECAP1, CAPNS1, NDUFA10, DST, NDRG2, MYO18A, NEFM, SIRT5, SUGT1, IDH2, CTTN, ALDH1L1, GSTM2, SEPTIN7, SEPTIN5, CD99L2, UBE2N, ADD1, EPB41L1, PIN1, SPTBN1, NAXE, AARS1, DNM1, DCLK1, ATL1, ATP5F1B, LONP1, WDR44, OTUB1, RTN1, OPA1, BCKDHA, ACTR1B, EHD3, PPP1CB, CKMT1A, VDAC1, PACS1, ALDH9A1, MDH1, PKM, PIP5K1C, CAMK1D, CRYL1, PRKACB, IGSF8, AGAP3, RAB18, PAFAH1B1, RELCH, AP3B2, NDUFA6, STX1A, FARSB, TAGLN3, GDAP1, KLC1, KLC2, KIF5C, VAMP2, CNTN1, KBTBD11, CRYM, FMNL2, TUBA8, GLS, MYO1D, NAXD, STK38L, TPD52L2, CNRIP1, PLCB1, GPRC5B, PTPN11, GNB2, PPP2R1A, CNP, NSFL1C, ALDOA, ERMN, CSRP1, ARHGDIA, HADHB, AUH, NDUFV2, EPB41L3, GDI2, ASPA, PCSK1N, GLUD1, LLGL1, AHSA1, NDUFS4, SKP1, ATP6V1C1, IARS2, MAP7D1, PPP1R7, PSD3, ANXA6, CYFIP2, SEPTIN11, ATP1A1, OXCT1, TRIM2, BASP1, ANK3, CTBP1, NDUFS1, DECR1, CS, NSF, NNT, ATP6V0D1, STMN1, SH3GL2, SLC25A11, ARFGEF3, PTPN23, SHTN1, FN3K, PRRT2, EIF4A2, AK1, NADK2, PTK2B, SPTBN2, NDUFA8, ATP2B1, TRAP1, AGFG1, PFKM, AHCYL1, PLEC, ASRGL1, PPFIA3, RUFY3, NRBP1, BROX, PIP4K2A, MAPK3

Column: 41467_2022_34208_MOESM4_ESM.xlsx-Supp_data_2-Unnamed_6; 41467_2022_34208_MOESM4_ESM.xlsx-Supp_data_3-Unnamed_7
Caption: according to the molecular regions identified by spatial segmentation of MALDI-MSI data (Supplementary Data **1**)  Supplementary Data 1-5
Genes (275): TF, COL6A3, TPM4, GUSB, ACTN4, HSPG2, HSPB1, CLU, SERPINH1, RPN1, RCN1, APOE, PSMA6, STT3B, ERP29, C8B, PSMA7, EIF3E, AK2, TARS1, APOA1, AGRN, PSMD11, ICAM1, PGLYRP2, ERP44, ATL3, CAPG, APOH, HBD, ATP1B3, CAT, MYH10, LTF, U2AF2, CFI, SLC2A1, APOL1, TMED10, VCL, CHMP4B, PGD, DIAPH1, TTR, ASPH, CCDC47, ME2, BSG, PNP, BGN, NIBAN2, PSMD14, ANXA1, GALM, PSMB3, PGM2, ACTR3, PSMD6, ITGB1, HSPA5, APOC1, EEF1E1, PSMA5, FGB, TGM2, PSMD3, HPX, VTN, CP, BLVRB, TXNDC5, PSMD13, HLA-A, KCTD12, ORM1, ANXA5, SET, SERPINA4, TMEM109, GBE1, DERA, ITGAM, SUB1, FLNA, GGH, LUM, LRG1, ARHGDIB, CFB, TMEM43, SERPIND1, C9, SF3A2, PLOD2, EMC3, PYGL, IGFALS, C4BPA, SLC4A1, TNC, VIM, ARCN1, P4HA1, WASHC5, PTRH2, APOB, S100A8, CAP1, CKAP4, ITGB2, DNAJB11, FLNB, PSMA1, C1S, AHSG, A1BG, PDIA4, CLIC1, LAP3, MYOF, TLN1, UGGT1, TMED9, AEBP1, CFD, GANAB, GC, MLEC, PPBP, C4B, FGG, PRKCSH, ARPC5, GCA, EMC1, EPB41, PSMB2, HRG, LGALS3BP, CAMK2D, APOC3, TGFBI, GPX1, PSMA2, DHRS7, PCYOX1, SSR4, ITIH2, ITIH4, TXN, C5, HBA1, HSP90B1, S100A9, LDHA, PSMD2, AIMP1, DPM1, F2, NID2, ERO1A, PPIB, UGP2, DNAJC13, IMPDH2, SERPINA3, ACTN1, CANX, C1QB, SPTA1, CHI3L1, CA1, AZGP1, VASP, APOA4, COL6A1, SERPINF1, DDOST, FN1, AGO1, P4HB, BANF1, C3, APCS, PTPRC, RAD50, SERPING1, CALU, SPP1, ANXA3, PROS1, PSMD12, RMDN1, RPN2, PDIA6, CAPZA1, PRMT5, MMP9, PLG, CBX3, C6, MSN, LCP1, TAGLN2, NID1, FLII, HYOU1, CALR, CLIC4, HEXB, AGT, STOM, MYL6, VWA1, RNPEP, LGALS3, PDIA3, C1QC, AIMP2, PSMD5, CTSG, NPM1, SLC25A24, SELENOF, CFH, PSMD8, MOGS, NAMPT, ANK1, SERPINF2, HBB, ITIH1, ERLIN2, COPS3, S100A12, PON1, GALK1, FGA, C1R, ACOX1, HBG1, PSMA4, MNDA, AFM, KNG1, LMAN1, F13A1, SERPINC1, PSME2, LBP, C2, CPNE1, COL6A2, PSME1, SOD2, PGRMC2, SPTB, GPC1, SDCBP, A2M, IQGAP1, PFN1, ERH, ITGAV, LMAN2, CD44, PLOD1, APMAP, LRP1, ANXA4, MYH9, PSMD7, SERPINA1, ATP6V1G1, COL12A1

Column: 41467_2022_34208_MOESM4_ESM.xlsx-Supp_data_2-Unnamed_10; 41467_2022_34208_MOESM4_ESM.xlsx-Supp_data_3-Unnamed_11
Caption: according to the molecular regions identified by spatial segmentation of MALDI-MSI data (Supplementary Data **1**)  Supplementary Data 1-5
Genes (407): EIF4H, EIF5B, NONO, PLXNB2, SF3B1, IPO9, RTRAF, RPS4X, EIF3B, HDGF, DARS1, SNX1, POFUT1, EDF1, COPG1, SRRM2, AKR1B1, CPNE3, SF1, HNRNPK, PCBP1, STIP1, CAPN2, PSMC5, KHSRP, FKBP3, RPLP0, SH3PXD2B, SERBP1, RO60, SF3A3, IDH1, RPL17, HSD17B10, DDAH2, XPO1, TRIM28, DBI, SNRNP70, PSMF1, EIF4A3, EIF4G1, TIMM44, SRSF2, HNRNPF, CDC5L, RPA1, KPNB1, IPO5, EIF3I, SFPQ, RPL10A, LMNB1, SCRIB, COPE, NUCLEOLIN, RPS8, CLIP2, MCCC2, RPS18, GART, CCAR2, WDR1, SF3B3, RBM14, IARS1, CPT2, RPS6, SBDS, CAPZA2, GSDME, PTBP1, SCP2, RPL27, BZW1, EIF4A1, HNRNPDL, RPS24, RCC1, GTF2I, TXNDC12, RPS13, KHDRBS1, PLIN3, RPS19, TPR, RBBP7, UBQLN1, GATM, RPS10, TMEM263, ANP32A, RMDN3, PA2G4, PSMC4, RUVBL1, DHX15, RPS17, SLC16A1, UBA6, NARS1, RRBP1, TSNAX, COPB2, CORO1B, COMT, MAP4, RDX, DTYMK, CALD1, GFAP, CCDC124, MTDH, RPS20, RPL3, PBXIP1, PKN1, RPL23A, COPB1, FUBP1, PSMC2, SUMF2, SH3GLB1, ELAVL1, RPLP2, ENAH, EIF3L, NUCB1, OXSR1, RPS21, CSRP2, TNPO1, GET3, TWF1, FUBP3, RPL12, DDX17, PDLIM5, TPT1, RTCB, AP3B1, H1-5, ACSS3, H1-2, H1-10, THRAP3, STAT1, SNX2, RPS3, SEC23A, TMT1A, SERPINB6, STAU1, LAMTOR1, HNRNPH3, GSPT1, SNX3, DFFA, ACADVL, ZC3HAV1, OSBP, TNS1, RPS28, RPS16, RPS2, CAPRIN1, RARS1, TOR1AIP1, RPL7A, HNRNPUL2, ARFIP1, SSB, MYEF2, RPL18, UBA2, RBM3, NOP56, RAN, HNRNPA0, CAPN1, EIF2S1, TBCA, DEK, FXR1, MATR3, MACROH2A1, SNX5, EIF3J, PLCG1, NUMA1, SYNCRIP, PSMC6, SAE1, ILF3, RPL15, FBL, SYNM, RPSA, SRSF1, EFTUD2, UBLCP1, COPA, PRCP, HMGB1, RPL24, HUWE1, TOP1, COPZ1, CNN3, TXNRD1, HNRNPA3, PRKDC, NAP1L4, RPS9, RPL13, LMNA, PGLS, RSL1D1, SRSF10, CTNND1, FABP7, HNRNPD, GNG12, SEC14L2, PCBP2, NAP1L1, PAICS, ECI1, SCFD1, LASP1, GSTP1, SNRPA1, ACBD3, RPL38, HP1BP3, LARS1, HNRNPL, UTRN, SRSF3, RALY, SNX12, CCDC22, RPS3A, ILF2, HARS1, LRPAP1, QKI, MTPN, ARPIN, POLR2B, SRI, HNRNPM, DRG1, PRKAA1, RPL36, ABCF1, EIF3A, UPF1, RPL7, UFL1, RPRD1B, HNRNPU, MAPRE1, API5, LPP, RPL10, VPS4B, SEC31A, AIP, HNRNPAB, CAD, CNOT12, ITPA, CKAP5, BAX, YBX1, HNRNPH1, TMPO, TARDBP, RPL4, DBNL, HNRNPR, NMD3, SSRP1, ACO1, TOP2B, PUF60, BUB3, SAMHD1, SNX27, ACADM, PDAP1, PSMC1, CIRBP, IPO7, EEF1D, MTHFD1, RPS15A, POR, RBM25, DYNC1I2, DDX39B, RBMX, RBBP4, CLINT1, SRRT, TSLIG3B, PRPF8, DDX1, BCLAF1, RPS14, RPS25, HDGFL2, CYFIP1, RPL11, HNRNPC, EIF4G2, ABCD3, EIF3G, TXNDC17, GCN1, TFG, AASS, ARF4, LRRC59, HNRNPA2B1, SNX17, CTNNA1, RPL9, HDLBP, DDX6, RPL6, VARS1, EIF2S2, XRCC6, RPL21, FERMT2, UMPS, GNAI3, SRSF11, EIF5A, KTN1, EEF1G, DDX3X, STAT3, SUCLG2, SNX6, PSMB7, DHX9, TRA2B, XRCC5, PAK2, MAVS, KARS1, EEF1B2, RACK1, SMU1, PSMC3, ALDH3A2, MACF1, FUS, DRG2, NOP58, SF3A1, ZYX, SNRNP200, PBDC1, ANP32B, SEC22B, FAM120A, SND1, EIF3F, NFIX, RPL22, ETF1, LMNB2, HIBADH, EWSR1, SRP68, PON2, PARP1, TRIM47, EEF2, DDRGK1, ALYREF, DDX5, NES, EIF2AK2, ADAR, CHD4, RPL18A, EPRS1, HCLS1, SF3B2, RPS7, EGFR, AGPS, G3BP1, H4C1, AHNAK, RUVBL2, SEC24C, GSTK1, STAM2, SHMT2, SRP14, SNAPIN

Column: 41467_2022_34208_MOESM4_ESM.xlsx-Supp_data_4-Unnamed_2
Caption: according to the molecular regions identified by spatial segmentation of MALDI-MSI data (Supplementary Data **1**)  Supplementary Data 1-5
Genes (223): NTRK2, AMER2, SRPX, MAST1, RLBP1, TUBA1A, PLEKHB1, CHL1, NACAD, OMG, CDH20, GDPD2, PTPRZ1, TAGLN3, HPCAL4, KCNN3, PDGFRA, SCN3B, HEPACAM, GPM6B, GABRA1, PDE1C, OPCML, CA3, TRIM9, ANK2, LSAMP, CTNNA3, CDH4, HAPLN2, GRIK3, HPCA, DCLK2, CNTN1, GABRB1, SLITRK2, AQP4, MLLT11, NRCAM, RPH3A, SHC3, ITGA7, BRSK1, ABCD2, KIF5A, TUBB2B, SEZ6L, RFX4, SYP, PDE4B, POU3F2, GPM6A, SLC4A4, MAP1B, PCDHGB7, PCDHGC3, EMILIN3, SCN2A, FEZ1, PHKG1, CNTFR, GRIA3, NLGN3, CLVS1, KCNQ2, SCG3, DCX, CTNND2, SV2A, PTX3, VSIG4, SLC1A3, SLC4A10, QKI, CADM2, APBA2, GLDN, GABBR2, SLC6A1, LRRC4B, NLGN1, ACSBG1, RGS7, GDAP1L1, BBOX1, SOX2, HCN2, CSPG5, OLFM1, CORO2B, PMP2, RFTN2, NFASC, FAIM2, SLC2A5, ARHGEF6, SEC61G, ATCAY, S100B, PI16, JAM2, DPP6, PHYHIPL, CAMKV, COL28A1, SOX8, NDRG2, ADCY2, CARNS1, PEX5L, FAM131B, NPTX1, PNMA2, IGSF21, FSD1, SYT11, TTC9B, CERS1, CNDP1, MAP2, ELAVL3, UNC13A, BTBD17, FMN2, CDH10, AGAP2, CRYAB, CPNE6, NTRK3, NCAN, TNR, FRMD5, COLGALT2, NRXN1, DENND2A, KIF1A, ANKS1B, ELAVL4, SLC1A2, CEND1, TTYH1, ATP1A3, CHI3L1, NES, DGKB, DTX3, ERMN, GAD2, GNG3, RAB33A, DGKG, AGT, PCDHGB2, PLXNA4, SLC7A14, GRIA2, TMOD1, CLVS2, ATP1A2, PLP1, KCNN2, PTPRN, SYN2, GRIA4, MAGI2, EGFR, ILDR2, SPP1, RASSF2, RGS6, CHI3L2, DLGAP3, VAT1L, ALDOC, ASTN1, RAB39B, GFAP, CADM3, SCG2, PIPOX, SLC6A11, GNG7, NCAM1, APLP1, LANCL2, DCLK1, ATP1B2, SLC4A8, SPARCL1, ENPP6, ETNPPL, PSD2, CLIP2, DIRAS1, DIRAS2, CADM4, PDYN, CNTN2, MOG, IGSF11, ACSL6, FAM171B, DTNA, BCAN, CACNG3, LPL, KCNA2, LGI1, FGF1, BRSK2, AMPH, CHN1, CTNNA2, RGMA, SLC17A7, CNKSR2, FABP7, SHISA7, REEP2, MLC1, MAG, SCD5, ACTL6B

Column: 41467_2022_34208_MOESM4_ESM.xlsx-Supp_data_5-Unnamed_0
Caption: according to the molecular regions identified by spatial segmentation of MALDI-MSI data (Supplementary Data **1**)  Supplementary Data 1-5
Genes (112): EMD, MESD, CCAR1, DKC1, NSUN2, RDH14, SERPING1, RPA3, ASRGL1, EIF3H, ABCF2, ANO6, RPL11, MCM6, IK, KRAS, FKBP15, FXR1, C3, TMSB4X, PYM1, CSDE1, LARP7, A2M, NDRG1, CDC5L, PAFAH1B2, VPS35, S100B, KPNA2, AP1S2, MON2, NUP98, ARL8A, RPS14, EFHD2, ERH, PSME3, PLAA, TMSB10, ANXA6, CALM3, LEMD2, GPHN, PML, AUP1, LASP1, MTDH, PPP1R12A, MAT2B, PDCD6, ENDOD1, ESYT2, HSPD1, ST13, MACF1, CSNK1A1, PRPF6, TBL2, SON, OGFR, TF, APOA2, PRRC1, RAB21, EIF3C, HMGA1, THRAP3, RAE1, NFU1, SERPINA1, CDC42, UBE2K, VDAC2, PLXNB2, SCYL1, PARP4, CRYAB, SPR, AGT, ARMCX3, AP1G1, VCAN, PPIL3, CMAS, AP2M1, ADI1, PABPC4, EPS8, ANXA11, CPNE6, CRKL, NUCB2, PRKACA, GNG10, PRPF3, MAOB, RAB2B, TIAL1, SUPT16H, ALCAM, IGBP1, RAB5C, PITPNB, TUBA1A, THUMPD3, RPS20, TRIM9, ACIN1, EXOC5, CYB5R3, METAP2
